Source: Rummagene, which extracts columns of genes from supplementary tables. Genes are given as human symbols even where the study used another organism, and not in the table's order.

Genes (9): ACO2, ACADS, ATP5PO, ACADM, ACTB, ATP5PF, MT-ATP6, COX4I1, ACAA2
Column: 41388_2018_545_MOESM1_ESM.docx-0-Gene
Caption: as well as complete and detailed description of all methods employed are reported in **Supplementary information**  Supplementary Materials

Genes (20): SLC2A1, NDUFV1, SLC16A1, EP300, CS, MDH2, FH, MT-ND1, NDUFB6, TP53, UQCRC1, ECHS1, PNPLA2, MDM2, SIRT1, IDH2, SLC2A2, FASN, SCO2, CYCS
Column: 41388_2018_545_MOESM1_ESM.docx-1-Cpt1A
Caption: as well as complete and detailed description of all methods employed are reported in **Supplementary information**  Supplementary Materials

Paper: PMC6756110
